Paper: PMC4710049
Gene lists read by software from the paper's tables and supplementary files (Rummagene). Names were converted to human gene symbols, whatever the organism studied; row order is not kept.

Column: 13293_2015_56_MOESM1_ESM.docx-0-Gene
Genes (71): NLGN1 NLGN2 NLGN3 NLGN4X NLGN4Y PCDH1 PCDH10 PCDH11X PCDH11Y PCDH12 PCDH15 PCDH17 PCDH18 PCDH19 PCDH20 PCDH7 PCDH8 PCDH9 PCDHA1 PCDHA10 PCDHA11 PCDHA12 PCDHA13 PCDHA2 PCDHA3 PCDHA4 PCDHA5 PCDHA6 PCDHA7 PCDHA8 PCDHA9 PCDHAC1 PCDHAC2 PCDHB1 PCDHB10 PCDHB11 PCDHB12 PCDHB13 PCDHB14 PCDHB15 PCDHB16 PCDHB2 PCDHB3 PCDHB4 PCDHB5 PCDHB6 PCDHB7 PCDHB8 PCDHB9 PCDHGA1 PCDHGA10 PCDHGA11 PCDHGA12 PCDHGA2 PCDHGA3 PCDHGA4 PCDHGA5 PCDHGA6 PCDHGA7 PCDHGA8 PCDHGA9 PCDHGB1 PCDHGB2 PCDHGB3 PCDHGB4 PCDHGB5 PCDHGB6 PCDHGB7 PCDHGC3 PCDHGC4 PCDHGC5
